Paper: PMC8339558
Gene lists read by software from the paper's tables and supplementary files (Rummagene). Names were converted to human gene symbols, whatever the organism studied; row order is not kept.

Column: fcell-09-689624.nxml--Gene
Caption: of imprinted genes has been investigated in relation to impaired spermatogenesis and/or reproductive dysfunction (**Table 2**)  Aberrant methylation of imprinted genes associated with abnormalities of semen parametersCTNNA3DIRAS3DLGAP2GATA3GNASGTL2H19IGF2IGF2-H19KCNQ1LIT1MAGI2MEG3MESTPEG3PEG10SNRPNSNURFTP73ZACZCCHC13
Genes (15): CTNNA3, DIRAS3, DLGAP2, GATA3, GNAS, IGF2, KCNQ1, MAGI2, MEST, PEG10, PEG3, SNRPN, SNURF, TP73, ZCCHC13
